Paper: PMC6518703
Gene lists read by software from the paper's tables and supplementary files (Rummagene). Names were converted to human gene symbols, whatever the organism studied; row order is not kept.

Column: 12885_2019_Article_5616.nxml--Gene
Caption: were among the most frequently mutated genes in PDAC samples analyzed by TCGA (Table **3**)  Top genes with > 10 mutations in PDAC tumors from TCGA (provisional, accessed January 17, 2014)TP53PCDHGC5KRASZFHX3PCDHAC2TCF20CHD3PCDH15GIGYF1PCDH10ANK3MED15GZF1KIAA0907TTBK2SUPT6HGRM1CDKN2ARANGAP1CHD4ZFC3H1TAOK2SIPA1L1HOXA1PASD1NOS1APZMIZ1TMCC1MAMLD1SMARCC2CDH10FTSJ3MUC4MED12LTCHHMAGEC1NAV2RSPH6AFUZSF3A1CDC27FOXN3CXXC1
Genes (43): KRAS, PCDHGC5, CDH10, PCDH15, CDKN2A, MED12L, TP53, FTSJ3, CDC27, NAV2, RSPH6A, SF3A1, HOXA1, GZF1, MED15, RANGAP1, TCF20, FUZ, NOS1AP, GRM1, TTBK2, MUC4, CXXC1, CHD4, PCDH10, PASD1, ZMIZ1, MAGEC1, GIGYF1, CHD3, KHDC4, TMCC1, ZFHX3, ANK3, TCHH, SMARCC2, SUPT6H, PCDHAC2, MAMLD1, SIPA1L1, ZFC3H1, FOXN3, TAOK2
